Source: Rummagene, which extracts columns of genes from supplementary tables. Genes are given as human symbols even where the study used another organism, and not in the table's order.

Genes (17): PHOX2B, PPP2R2B, CBL, ATXN3, ATXN10, ATXN7, NOP56, HTT, DMPK, DIP2B, GLS, TCF4, CNBP, AR, JPH3, ATN1, CACNA1A
Column: pone.0279430.s004.docx-0-Gene
Caption: in **S2 Table**  Pathogenic STR length by ancestry this table shows the most common pathogenic STR loci in the proband cohort.* This position corresponds to two different genes.(DOCX)  Click here for additional data file

Genes (15): SLC9A7, ZBTB4, ANO5, PRM3, ASPH, CSMD1, YTHDF1, NOTCH2, SLC41A3, NGF, HEG1, APPL2, LDB3, PTDSS2, WNT4
Column: pone.0279430.s005.xlsx-Sheet1-Gene
Caption: in the **S3 Table**  Validations.(XLSX)  Click here for additional data file

Genes (8): RFC3, BTLA, SENP3, MARCKS, TMEM94, SRPX, IFRD1, LRBA
Column: pone.0279430.s003.docx-0-Gene
Caption: Tables A-C in **S1 Table**  STR Length Variability Between Ancestries: A: EUR vs Admixed AMR B: EUR vs PAC C: EUR vs Nonadmixed AMR D: EUR vs EAS E: EUR vs AFR.(DOCX)  Click here for additional data file

Genes (7): NOL9, LRRC9, NRXN3, PLEKHA5, CEP112, RFC3, IFRD1
Column: pone.0279430.s003.docx-1-Gene

Genes (8): GLIS1, BTLA, BCAS3, OR2L13, FRAS1, DLGAP1, DCC, LDHB
Column: pone.0279430.s003.docx-4-Gene

Paper: PMC9879404
